Paper: PMC8335669
Source: Rummagene, which extracts columns of genes from supplementary tables. Genes are given as human symbols even where the study used another organism, and not in the table's order.

Column: JCMM-25-7204.nxml--Gene_Name
Caption: In addition, the top **2**  Top 20 differently expressed circRNAs in GBMs in comparison with the controlsTBC1D1PLOD2CLIP4PLEKHM1AMMECR1ABI1KLHDC10WRNMED27POLA1KLHL24ARHGAP32PSMB1ISPDSH3GL3ADGRB3EPB41 L5SLC4A7RIMS2
Genes (18): RIMS2, PLEKHM1, MED27, POLA1, AMMECR1, SH3GL3, KLHDC10, KLHL24, CRPPA, ABI1, ARHGAP32, TBC1D1, CLIP4, ADGRB3, SLC4A7, PLOD2, WRN, PSMB1

Column: JCMM-25-7204-s005.xlsx-Sheet1-Unnamed_14; JCMM-25-7204-s005.xlsx-Sheet1-Unnamed_52
Caption: analysis table for the top 20 bits based on the fold change values (Tables **[Link]**)  Tab S3  Click here for additional data file
Genes (10): GLIS3, GUSB, KIF20B, MAML2, NEIL3, EPHB4, SKA3, SYNE2, PLCE1, TRIM24

Column: JCMM-25-7204-s003.docx-0-Gene_name
Caption: were subjected to RT‐qPCR with gene‐specific primers. The primer sequences are listed in Table **S2**  Tab S2  Click here for additional data file
Genes (5): C1S, DTHD1, F13A1, BUB1, NDC80

Column: JCMM-25-7204-s001.xlsx-Sheet1-Unnamed_14; JCMM-25-7204-s001.xlsx-Sheet1-Unnamed_52
Caption: analysis table for the top 20 bits based on the fold change values (Tables **[Link]**)  Tab S6  Click here for additional data file
Genes (11): KCNH7, PCLO, TMEFF1, OSBPL1A, FMN1, GAS7, AGTPBP1, SYTL5, CCSER1, RIMS2, MCF2L2

Column: JCMM-25-7204-s007.xlsx-Sheet1-Unnamed_14; JCMM-25-7204-s007.xlsx-Sheet1-Unnamed_52
Caption: analysis table for the top 20 bits based on the fold change values (Tables **[Link]**)  Tab S5  Click here for additional data file
Genes (12): MARK4, ANKS1B, SPRYD7, CDYL2, CCDC62, PRRG1, PLCL2, ENC1, SLAIN1, NAV3, DYRK1A, PRICKLE2
